Paper: PMC9886283 (part 199 of 238)
Gene lists read by software from the paper's tables and supplementary files (Rummagene). Names were converted to human gene symbols, whatever the organism studied; row order is not kept.

Column: Table1.XLSX-target_module_dn_symbol-Unnamed_158
Caption: Click here for additional data file
Genes (2488): AACS AAGAB AAMDC AAR2 AARSD1 AATF ABCA7 ABCA8 ABCB6 ABCC10 ABCF3 ABCG4 ABL1 ABT1 ABTB2 ACADS ACAP2 ACE ACKR4 ACLY ACOT11 ACOT8 ACOT9 ACOX2 ACSF2 ACSL1 ACSM3 ACSS3 ACTB ACTMAP ACTN1 ACTN3 ACTN4 ACTR3B ACTR6 ADAM9 ADAMTS6 ADAR ADCY7 ADCY9 ADD1 ADGRA2 ADGRG1 ADH5 ADIRF ADO ADRA2C AFG3L2 AGA AGBL5 AGFG2 AGK AHCTF1 AIDA AJAP1 AK1 AK2 AK4 AKAP10 AKAP12 AKAP3 AKAP5 AKR1A1 AKR1B10 AKR1C2 AKR7A2 AKT1 AKTIP ALAS1 ALCAM ALDH1A1 ALDH1A2 ALDH1B1 ALDH4A1 ALDH6A1 ALDH9A1 ALDOA ALG5 ALOX12 ALOX5AP AMD1 AMIGO2 AMOT AMPD1 AMPD3 AMT AMZ2 ANAPC15 ANAPC2 ANAPC5 ANGEL1 ANGPT2 ANKHD1 ANKMY1 ANKRA2 ANKRD1 ANKRD10 ANKRD11 ANKRD17 ANKRD27 ANKRD36 ANO10 ANO2 ANOS1 ANP32B ANXA1 ANXA10 ANXA2 ANXA4 ANXA5 ANXA7 AP1B1 AP1M2 AP2S1 AP3B2 APBB1 APBB3 APEX1 APIP APLP2 APOBR APOD APOL6 APOO APPL1 APRT AQP7 ARAF ARAP1 ARCN1 AREL1 ARF4 ARF5 ARFGAP2 ARFIP2 ARHGAP1 ARHGAP12 ARHGAP19 ARHGAP22 ARHGAP25 ARHGAP33 ARHGAP4 ARHGAP44 ARHGEF11 ARHGEF17 ARHGEF4 ARHGEF5 ARID4B ARL6IP1 ARMCX1 ARMH3 ARNT2 ARPC1A ARPC5L ARPP19 ARSA ARSB ARSF ART4 ASB9 ASCC1 ASCL1 ASGR1 ASH1L ASH2L ASIC2 ASL ASNSD1 ASPM ASTN1 ATF1 ATF4 ATG5 ATG7 ATMIN ATP11B ATP13A1 ATP13A3 ATP1B3 ATP2B3 ATP2C1 ATP5F1E ATP5MC1 ATP5MC2 ATP5MG ATP5PD ATP6V0B ATP6V0E1 ATP6V0E2 ATP6V1F ATR ATRX AURKB AVPR1A B2M B3GALNT1 B3GALT2 B3GALT4 B4GALT5 BACH1 BACH2 BAD BAG5 BAIAP2 BARX2 BASP1 BAZ1B BBIP1 BCAM BCKDK BCL2L11 BCL7B BCL7C BCORL1 BDH1 BDH2 BEAN1 BECN1 BEND5 BET1 BEX4 BFSP1 BICDL1 BIN1 BIN2 BIRC5 BLMH BLTP2 BLTP3B BLVRA BMI1 BNIP3L BPNT2 BRAF BRCA1 BRD2 BRD3 BRD8 BRMS1 BRSK2 BST1 BST2 BTBD1 BUB1 BUB1B BUB3 BZW1 BZW2 C10orf95 C11orf24 C17orf75 C19orf53 C1GALT1C1 C1QTNF1 C1RL C1orf115 C1orf35 C1orf54 C2 C21orf91 C2CD3 C2CD5 C2orf42 C4BPA C6orf62 C9orf40 C9orf78 CA11 CACFD1 CACNA1C CACNA2D1 CACNG4 CACYBP CADM3 CALU CALY CAMK1G CAMK2B CAMSAP2 CANT1 CAP1 CAPN15 CAPN3 CAPN6 CAPZA2 CARF CASP7 CASP8 CASQ1 CAST CBFB CBLC CBR4 CBX4 CBX5 CCDC102B CCDC121 CCDC177 CCDC186 CCDC57 CCIN CCL16 CCL21 CCL5 CCNA2 CCNB2 CCNC CCND1 CCND3 CCNL2 CCNT2 CCRL2 CCT2 CCT3 CCT4 CCT5 CCT7 CD151 CD19 CD28 CD2AP CD36 CD3G CD5 CD81 CD82 CD9 CDA CDADC1 CDC123 CDC20 CDC23 CDC25B CDC42SE1 CDC45 CDCA3 CDCA4 CDCP1 CDH10 CDH13 CDH16 CDH2 CDH20 CDH8 CDIP1 CDIPT CDK2AP1 CDK3 CDK4 CDK5 CDK7 CDKN1A CDKN1B CDKN2A CDKN3 CDR2 CEBPB CEBPD CEBPG CEBPZ CELF3 CENPA CENPF CENPN CENPQ CEP131 CEP152 CEP164 CEP55 CEP63 CEP76 CEP83 CERS4 CFAP46 CFAP74 CFH CFP CHERP CHKB CHMP4A CHMP7 CHP2 CHST1 CHST7 CHST8 CHSY1 CIB1 CIC CIDEC CILP CIRSR CIT CIZ1 CKAP2 CKAP5 CKB CKMT2 CKS2 CLBA1 CLCN2 CLCN6 CLDN5 CLDN7 CLIC1 CLIC4 CLINT1 CLOCK CLSTN1 CLSTN3 CLTB CLTC CLTCL1 CLU CLUL1 CMA1 CMC2 CMKLR1 CMPK1 CMTM6 CNDP2 CNGA1 CNIH1 CNKSR1 CNNM2 CNOT1 CNOT2 CNOT6 CNOT9 CNP CNPY2 CNR2 COA1 COA3 COBLL1 COG2 COG4 COG7 COIL COL18A1 COL1A1 COL4A1 COL7A1 COL8A2 COL9A2 COMMD10 COMMD4 COMMD9 COPB2 COPG1 COPS2 COPS3 COPZ1 COTL1 COX15 COX16 COX5A COX6B1 COX7C COX8A COXFA4L2 CPE CPEB1 CPLANE1 CPLX2 CPM CPNE6 CPNE7 CPSF4 CPSF7 CRABP2 CRAT CRB1 CREBL2 CREG1 CRIPT CRISPLD2 CRK CRTAP CRTC3 CRY2 CSDC2 CSE1L CSF1 CSF1R CSK CSNK1D CSRNP2 CSRNP3 CSRP1 CST3 CSTF2 CSTPP1 CTBP1 CTNNA2 CTNNAL1 CTNNBL1 CTNND1 CTPS1 CTPS2 CTR9 CTSD CTSF CUEDC2 CUL2 CUL7 CX3CL1 CX3CR1 CXCL10 CXCR6 CYB561 CYB5A CYBA CYC1 CYLD CYP2D6 CYP2E1 CYP2R1 CYP3A4 CYP4F11 CYP4F12 CYTIP DAAM2 DAPK3 DARS1 DARS2 DAZAP2 DBF4 DCAF6 DCHS1 DCK DCLK2 DCP1A DCPS DCTN2 DCTN3 DCTN5 DCTN6 DDAH1 DDO DDX18 DDX42 DDX43 DDX47 DECR2 DELE1 DENR DEPP1 DERA DFFB DGAT1 DGCR8 DGUOK DHCR24 DHCR7 DHODH DHPS DHRS7 DHX15 DIPK2B DIS3 DLAT DLD DLEC1 DLG2 DLG5 DLGAP4 DLK2 DMD DMPK DNAH6 DNAI4 DNAJA3 DNAJB1 DNAJC1 DNAJC11 DNAJC12 DNAJC17 DNAJC2 DNAJC28 DNAJC9 DNMBP DNMT3A DNPEP DOC2A DOCK5 DOK5 DOLK DOP1B DPEP1 DPP4 DPY19L1 DPYSL2 DPYSL3 DRAP1 DRC4 DROSHA DTL DTNA DTYMK DUS1L DUSP11 DUSP14 DUSP3 DUSP4 DUT DVL1 DYNC1H1 DYRK1A DZIP3 E2F3 E2F6 E2F8 EBI3 EBP ECD ECHDC3 ECHS1 EDC4 EDEM1 EDNRB EED EEF1A1 EEF1AKMT3 EEIG1 EFEMP1 EFHD1 EFHD2 EFNA1 EFNB3 EGFR EHD2 EHF EI24 EIF1 EIF2AK1 EIF2B1 EIF3B EIF3D EIF3F EIF3J EIF3K EIF4B ELAC2 ELF3 ELF4 ELK3 ELOB ELOVL5 ELP1 ELP5 EMC2 EMC6 EMC9 EMCN EMID1 EML1 EN1 ENO1 ENOPH1 ENOSF1 ENPEP ENTPD3 ENTPD7 ENTR1 EPB41L1 EPB41L2 EPB41L4A EPB41L4B EPHA4 EPHA5 EPN3 ERAL1 ERBB2 ERC1 ERCC1 ERCC2 ERCC6L ERG28 ERH ERN1 ERP29 ESRP1 ESRRG ETAA1 ETV7 EVC EVL EXO1 EXOSC10 EXOSC4 EXOSC7 EXOSC8 EXOSC9 EXT1 EXT2 EXTL3 EYA2 EZH2 FAIM FAM110B FAM111A FAM114A1 FAM114A2 FAM120A FAM149A FAM168A FAM193A FAM20B FAM216A FAM234B FAM3C FAM8A1 FANCG FANCL FASTKD1 FASTKD4 FAT1 FAU FBL FBXL18 FBXO21 FBXO42 FBXO7 FBXO9 FERRY3 FEZF2 FFAR3 FGF12 FGF7 FGFBP1 FGGY FGR FHL2 FIBP FKBP10 FKBP3 FKBP4 FKBP8 FKBPL FLCN FLII FLRT1 FLT1 FMO5 FN1 FN3KRP FNDC3B FOLR2 FOSL1 FOXJ3 FOXN1 FOXN3 FOXP3 FPGT FPR3 FRAT2 FSCN1 FSTL1 FTL FUZ FXYD6 FZD7 G6PD GABPB1 GABRA1 GABRA3 GABRG2 GAL3ST4 GALE GALNT1 GALNT10 GALNT11 GALNT14 GAPVD1 GAR1 GAREM1 GATD3 GBE1 GCA GCAT GCFC2 GCLC GDF15 GDI2 GEMIN4 GEMIN6 GET3 GFUS GGCT GGCX GGNBP2 GGT5 GIGYF2 GIMAP5 GIN1 GINS1 GJA1 GJA5 GLE1 GLI3 GLT8D2 GLYR1 GMDS GMPR GNA11 GNA13 GNAI2 GNAL GNB2 GNE GNG10 GNG5 GNL3 GNLY GNPDA1 GOLGA5 GOLGA7 GOLGA8A GOLGA8H GOLIM4 GOLPH3 GOLPH3L GOLT1B GOSR2 GPATCH2 GPATCH3 GPC1 GPD2 GPHN GPI GPM6A GPR135 GPR137 GPR157 GPR171 GPR3 GPR37L1 GPR4 GPR65 GPS1 GPX3 GPX4 GRAMD1C GRAP GRAP2 GRB7 GREB1 GRIA1 GRIK4 GRM3 GRPEL1 GRSF1 GSDMB GSDME GSK3A GSPT1 GSS GSTM3 GSTM4 GTF2A2 GTF2H5 GTF3C4 GTPBP8 GUCY1A1 H2BC21 H3-3B HAAO HADH HARS2 HBEGF HCFC1 HCN2 HDAC1 HDAC6 HDAC9 HDLBP HEATR3 HEBP1 HECTD3 HES2 HEXB HGH1 HGSNAT HIC1 HIF1AN HIF3A HINFP HIPK2 HLA-A HLA-DQB2 HLCS HLTF HMG20B HMGB1 HMGCL HMGCS1 HMGN2 HMOX1 HNRNPA0 HNRNPA2B1 HNRNPC HNRNPF HNRNPH1 HNRNPK HNRNPU HOMER1 HOMER3 HOOK1 HOXA10 HOXA11 HOXA2 HOXA3 HOXA4 HOXC11 HOXD10 HPCA HPRT1 HPSE HPSE2 HRH3 HROB HSD17B10 HSD17B11 HSD17B4 HSD17B6 HSP90B1 HSPA12A HSPA14 HSPA4 HSPA8 HSPA9 HSPB1 HSPB3 HSPB6 HSPBP1 HSPH1 HTATIP2 HTR1E HYOU1 IARS1 IBTK ICAM3 ICAM4 ICE2 ICMT IDE IDH1 IER3 IFI35 IFIT2 IFIT3 IFITM2 IFNAR1 IFRD1 IFT25 IFT27 IGF1R IGF2R IGSF1 IK IKZF2 IL10RA IL11 IL23A IL36R IL36RN ILRUN IMPA1 IMPDH2 INAVA INKA2 INO80B INPP4A INPP5K INSM1 INTS12 INTS8 IP6K2 IPO13 IPO5 IQCE IQGAP1 IRAK1 IRF6 IRS1 IRS2 ISG15 IST1 ITFG1 ITGA8 ITGB5 ITM2B ITPR3 ITPRID2 JADE1 JADE2 JCAD JHY JMJD6 JOSD1 JPH2 JPT1 JRKL JTB KARS1 KATNBL1 KCNA5 KCNC4 KCND1 KCNH6 KCNIP2 KCNJ8 KCNK10 KCNK15 KCNK3 KCNMA1 KCNMB3 KCTD17 KCTD3 KCTD7 KDELR2 KDELR3 KDM1A KDM4C KDM5A KDM8 KERA KHDC4 KHDRBS1 KHNYN KIAA0232 KIAA0930 KIDINS220 KIF11 KIF14 KIF1B KIF21B KIF23 KIF2A KIF2C KIF5B KIRREL1 KLF13 KLF2 KLF3 KLF9 KLHL22 KLHL29 KLHL36 KMO KPNA2 KPNA6 KPNB1 KPTN KRCC1 KRT10 KRT16 KRT2 KRT32 KRT37 KTN1 L1CAM L3MBTL1 LAIR1 LAMB1 LAMB2 LAMC1 LAMC2 LAMP1 LAMP3 LANCL1 LARP4B LARS2 LBR LCOR LDAH LDHB LEP LETM1 LGALS1 LGALS3 LGR5 LILRB1 LIMK2 LINS1 LITAF LLGL2 LMAN1 LMNB1 LMNB2 LMO1 LMOD1 LOX LPAR6 LRBA LRIF1 LRIG2 LRP3 LRPAP1 LRRC14 LRRC41 LRRC59 LRRK1 LSM2 LSM3 LSM4 LSM5 LSM6 LTN1 LY6D LY6G6C LY6H LY75 LY86 LYL1 LYPLA1 LYPLA2 LZTFL1 MACF1 MAD2L1 MAG MAGED1 MAGOHB MAK16 MALT1 MAN2B2 MAOA MAP2K3 MAP3K4 MAP4 MAP4K4 MAP9 MAPK10 MAPK14 MAPK1IP1L MAPK7 MAPK8IP1 MAPK8IP2 MAPK8IP3 MAPK9 MAPRE2 MARCO MARK1 MAST1 MAST2 MAST4 MAU2 MAZ MBD4 MBIP MBTD1 MCAM MCF2 MCM3AP MCM5 MCM7 MCRS1 MCTP1 MDH1 MDH2 ME1 MEAF6 MED1 MED28 MED6 MED9 MEGF6 MEIS2 MELK MEOX1 MEST METAP1 METRN METTL17 METTL3 METTL5 METTL8 MFAP4 MFAP5 MFF MFGE8 MGAT2 MGST2 MGST3 MICA MICAL2 MIF MINDY2 MINK1 MIS18A MKI67 MKNK1 MKRN1 MLEC MLF2 MLH1 MLLT11 MME MMP16 MMP2 MMP24 MMP28 MMP9 MNDA MOSPD1 MPDU1 MPHOSPH6 MPI MPP1 MPPE1 MPZL1 MRM3 MRPL12 MRPL13 MRPL15 MRPL16 MRPL19 MRPL24 MRPL28 MRPL3 MRPL33 MRPL34 MRPL42 MRPL46 MRPS12 MRPS15 MRPS16 MRPS2 MRPS27 MRPS30 MRPS31 MRPS33 MRPS35 MRPS7 MS4A2 MSH3 MSN MSR1 MT1F MT1M MT1X MT2A MTCH2 MTFR1 MTG1 MTHFD1 MTHFD2 MTHFSD MTO1 MTOR MTPAP MTR MTREX MTRR MTSS2 MVK MXD1 MXD3 MXD4 MXRA5 MYBPC3 MYBPH MYCBP MYCL MYDGF MYF5 MYH10 MYH11 MYL12A MYO10 MYO16 MYO19 MYO6 MYO9A MYOZ1 MYOZ2 N4BP3 NAA16 NAA40 NAA50 NAAA NAALADL1 NACAD NAGLU NALF1 NALF2 NAP1L1 NAPG NAT1 NAT10 NBEAL2 NBR1 NCAN NCAPD2 NCAPG NCAPH NCBP2 NCBP3 NCF4 NCK2 NCKAP1L NCOA4 NCOA6 NCOR1 NCR3 NDFIP1 NDOR1 NDP NDUFA1 NDUFA3 NDUFA5 NDUFB1 NDUFC1 NDUFS3 NDUFS7 NEIL3 NEK1 NEK11 NEK2 NEK7 NELFA NELFCD NENF NEO1 NET1 NF1 NFATC2IP NFE2 NFE2L2 NFIC NFKBIA NFKBIB NFKBIE NHLH1 NHP2 NIF3L1 NIN NINJ1 NINL NIPA2 NIPSNAP1 NIT2 NKAPD1 NKRF NKX3-1 NLE1 NLK NLRP2 NME3 NME4 NMU NOC3L NOL11 NOL8 NOLC1 NOP2 NOP56 NOSIP NOTCH2 NOTCH4 NOVA2 NPC2 NPDC1 NPEPL1 NPL NPTX1 NQO1 NR2C2 NR2F6 NR4A3 NR5A2 NREP NRIP1 NRN1 NT5DC2 NT5E NTHL1 NTM NTRK3 NUCLEOLIN NUDCD3 NUDT13 NUDT18 NUMB NUP188 NUP37 NUP54 NUP58 NUP62 NUP85 NUP88 NUP93 NUSAP1 NVL NXF1 NXPH4 OAT OAZ1 OAZ2 OCRL ODC1 OGFRL1 OGN OIP5 OLA1 OLFML1 OLR1 OMG OPA3 OPN3 OPRL1 OR10H3 ORAI2 ORAI3 ORC1 ORC3 ORM1 OSBPL9 OSGEP OSGEPL1 OSMR OSTM1 OTUB1 OVOL1 OXSR1 P2RX4 P2RX7 P2RY10 PABPC1 PACC1 PADI2 PAFAH1B3 PAFAH2 PAICS PAK4 PALM PALS1 PANX1 PAOX PAPOLG PAPSS2 PAQR4 PARG PARN PARP1 PARP2 PARP3 PBX1 PCBP1 PCBP4 PCCB PCDH12 PCDH17 PCDHA9 PCDHB12 PCDHB6 PCGF2 PCGF3 PCK1 PCLAF PCMTD2 PCNA PCNP PCSK6 PCYOX1L PDCD1LG2 PDCD2 PDCD5 PDCD6IP PDE1C PDE3B PDE4DIP PDE6B PDHX PDIA5 PDLIM2 PDPN PDS5A PDS5B PDZD7 PDZK1IP1 PEA15 PEBP1 PEF1 PELI2 PEMT PEPD PES1 PEX11B PEX13 PFAS PFKFB1 PFKP PFN1 PFN2 PGAM1 PGAP1 PGAP4 PGD PGK1 PGLS PGLYRP4 PGM1 PGRMC1 PHB1 PHC2 PHF10 PHF2 PHF20 PHF20L1 PHLDA2 PHYH PI4K2A PI4KB PID1 PIDD1 PIGH PIK3C2G PIK3C3 PIK3CA PIK3CD PIK3IP1 PIK3R4 PIK3R5 PIN4 PIP4K2B PIR PITPNB PKM PKMYT1 PKN1 PKP1 PLA2G4A PLA2R1 PLAAT3 PLAC8 PLBD1 PLCB4 PLCG1 PLCH2 PLD3 PLEKHA1 PLEKHG3 PLEKHG6 PLEKHM1 PLEKHO2 PLIN3 PLK1 PLK3 PLK4 PLN PLPBP PMPCB PNISR PNN PNOC PNPO PNRC1 PODXL2 POF1B POLA1 POLD1 POLD2 POLH POLM POLQ POLR1C POLR2C POLR2D POLR2F POLR2H POLR2I POLR2L POLR3B POLR3G POMGNT1 PON2 POP1 POP7 POPDC2 POPDC3 POU2F1 POU2F2 PPAT PPFIA3 PPIC PPIE PPIF PPIH PPIP5K2 PPP1CA PPP1CC PPP1R13B PPP1R14B PPP1R16B PPP1R37 PPP1R8 PPP1R9A PPP2CA PPP2R1A PPP2R1B PPP2R2A PPP2R2B PPP2R3A PPP2R3C PPP2R5E PPP3CC PPP4R2 PPP6C PRAMEF10 PRC1 PRCP PRDM10 PRDM2 PRDM5 PRDX1 PRDX3 PRDX4 PREP PRIM1 PRKAA1 PRKAA2 PRKAB1 PRKACA PRKAG1 PRKAR2B PRKCG PRKCSH PRKCZ PRKD2 PRKDC PRKG1 PRLR PRMT5 PRORP PROS1 PRPF31 PRPF39 PRPH2 PRPS1 PRPS2 PRPSAP1 PRPSAP2 PRRC2B PRRC2C PRSS16 PRSS23 PRUNE2 PRX PSAT1 PSD4 PSMA3 PSMA5 PSMA6 PSMB2 PSMB4 PSMB6 PSMB8 PSMC4 PSMD11 PSMD14 PSMD2 PSMD5 PSMD9 PSMG2 PSTPIP1 PTBP2 PTCD3 PTDSS1 PTGDR PTGES2 PTGIR PTGIS PTGS1 PTH1R PTMS PTPA PTPN1 PTPN14 PTPN18 PTPRC PTPRCAP PTPRG PTPRK PTPRN PTPRR PTRH2 PTTG1 PUDP PUF60 PURA PUS1 PUS3 PUS7 PYCR1 PYGO1 QDPR R3HCC1 R3HCC1L RAB11A RAB11B RAB11FIP5 RAB1B RAB33A RAB3GAP1 RAB40C RAB4B RAB5IF RAB6B RAB8A RAB8B RAC1 RACGAP1 RACK1 RAD23A RAD51 RAD51C RAD51D RAD52 RAE1 RALYL RAN RANBP3 RAP2B RAP2C RAPGEF2 RAPGEF3 RARRES1 RASA2 RASAL2 RASGRF1 RASGRP3 RASL11B RBBP4 RBFOX2 RBM12B RBM15 RBM22 RBM23 RBM28 RBM41 RBM6 RBP1 RCBTB1 RCBTB2 RCHY1 RCN1 RCOR1 RECK RECQL5 REEP4 RENBP REPS2 REST REXO2 RFC2 RFC3 RFK RFNG RFTN1 RFX3 RGCC RGP1 RGS11 RGS9 RHBDF2 RHBDL1 RHCE RHOC RHOF RHOG RIDA RIMS1 RIPK2 RIPOR1 RIT1 RITA1 RLF RLIG1 RMDN1 RNASEH2A RNF10 RNF14 RNF144A RNF146 RNF167 RNF208 RNF31 RNF4 RNF40 RNF41 RNF5 RNF6 RNFT2 RNH1 RNMT RNPS1 ROBO3 RPA1 RPAP1 RPAP2 RPF1 RPGRIP1L RPH3AL RPIA RPL10A RPL11 RPL13 RPL18 RPL22 RPL23A RPL24 RPL26L1 RPL27 RPL27A RPL28 RPL30 RPL31 RPL32 RPL34 RPL35 RPL35A RPL36AL RPL37 RPL37A RPL38 RPL41 RPL6 RPL7A RPN1 RPP30 RPS14 RPS15A RPS17 RPS2 RPS21 RPS23 RPS27 RPS27A RPS3A RPS4X RPS4Y1 RPS6 RPS6KA2 RPS6KA3 RPS6KA5 RPS6KA6 RPS9 RPSA RPUSD2 RRAD RRAGB RRAGC RREB1 RRM2 RRP1B RRP9 RRS1 RSPH14 RSRC1 RTL8A RTN2 RUNDC3A RUNX3 RUSC2 RUVBL1 RWDD2B RXRG RXYLT1 S100A10 S100A11 S100A6 SAC3D1 SAFB SAMD9 SAP30 SASH3 SAXO6 SBSPON SCAF8 SCAMP3 SCAMP5 SCAPER SCARB1 SCARB2 SCGB1D2 SCML1 SCN1B SCN3B SCN4A SCN7A SCN8A SCNM1 SCNN1A SCNN1D SDC4 SDHAF3 SDHB SDHC SEC11A SEC14L5 SEC16A SEC23A SEC23IP SEC61A1 SEC61B SEC61G SEH1L SEMA4F SENP3 SENP7 SERBP1 SERINC3 SERINC5 SERPINB13 SERPINB7 SETD2 SF3A2 SF3A3 SF3B3 SF3B4 SFI1 SFRP4 SFXN1 SGCA SGCB SGPL1 SGSH SH2B3 SH2D2A SH3BGRL3 SHB SHC1 SHCBP1 SHFL SHLD2 SHOC2 SIGLEC9 SIKE1 SIN3B SIPA1 SIPA1L1 SIRPA SIRT1 SIRT2 SIRT5 SIVA1 SKIC8 SKP2 SLBP SLC10A3 SLC12A5 SLC12A8 SLC12A9 SLC15A2 SLC16A4 SLC1A1 SLC1A2 SLC1A6 SLC20A1 SLC22A17 SLC22A5 SLC24A2 SLC24A3 SLC25A1 SLC25A11 SLC25A15 SLC25A20 SLC25A28 SLC25A3 SLC25A32 SLC25A4 SLC25A44 SLC25A5 SLC25A6 SLC26A6 SLC27A5 SLC28A3 SLC29A2 SLC29A3 SLC2A4RG SLC2A8 SLC30A1 SLC30A9 SLC31A1 SLC31A2 SLC35A2 SLC35D1 SLC35E2B SLC35E3 SLC35F2 SLC37A4 SLC38A1 SLC38A10 SLC38A7 SLC39A6 SLC39A8 SLC44A4 SLC4A2 SLC5A1 SLC66A2 SLC6A12 SLC6A16 SLC6A2 SLC6A9 SLC7A1 SLC7A10 SLC7A11 SLC7A5 SLC7A7 SLC7A8 SLC8A2 SLC9A1 SLC9A5 SLC9A6 SLF2 SLIRP SMAD6 SMARCA4 SMARCAL1 SMARCC1 SMC2 SMC3 SMG5 SMOX SMUG1 SNAI2 SNAP29 SNAPC1 SNCA SNCAIP SNCG SNF8 SNIP1 SNRNP40 SNRPA1 SNRPB SNRPB2 SNRPD1 SNRPD2 SNRPE SNRPN SNTB1 SNTB2 SNW1 SNX13 SNX17 SNX6 SOCS1 SOD1 SORBS2 SORBS3 SORCS3 SORL1 SOS1 SOX13 SOX17 SOX2 SOX5 SP4 SPAG5 SPAG7 SPARC SPATA20 SPATA6 SPCS1 SPG21 SPIDR SPINT1 SPON2 SPOP SPR SPRED2 SPSB1 SPTBN1 SPTBN2 SPTLC1 SQSTM1 SRCAP SRGAP3 SRP54 SRP72 SRPRB SRPX SRRT SRSF3 SRSF5 SS18 SSB SSBP1 SSH1 SSNA1 SSR3 SSRP1 SSX2IP ST18 ST3GAL2 ST3GAL5 ST3GAL6 ST7 STARD5 STAT5B STIM1 STK17B STK24 STMN1 STN1 STOM STON1 STUB1 STX11 STXBP3 STXBP5L STYK1 STYXL1 SUB1 SUCLG1 SUGP2 SUMO1 SUPT5H SUPV3L1 SUV39H1 SUV39H2 SUZ12 SV2A SYNDIG1 SYPL1 TAB2 TAF10 TAF1C TAF1D TAF4 TAF4B TAF5 TAGLN2 TAGLN3 TALDO1 TAP1 TARBP1 TARBP2 TARS2 TAS2R16 TAX1BP1 TBC1D10B TBC1D17 TBC1D5 TBCA TBCB TBCC TBCCD1 TBCD TBKBP1 TBL1X TBP TBX21 TBX6 TBXA2R TCAF1 TCERG1 TCF15 TCF20 TCF3 TCIM TCN1 TCN2 TCP1 TDG TDP1 TEFM TENM3 TEP1 TERF2 TESK1 TEX10 TEX261 TFB2M TFDP1 TFF3 TFG TFPT THADA THAP11 THAP4 THNSL2 THTPA THYN1 TIA1 TIAL1 TIE1 TIMCC TIMELESS TIMM10 TIMM13 TIMM8B TIMM9 TIMP1 TIMP3 TIPARP TKT TLE1 TLE3 TLR1 TM2D1 TM4SF5 TM6SF1 TM9SF3 TMBIM6 TMC6 TMCC2 TMCO1 TMED10 TMED3 TMED5 TMEFF1 TMEM109 TMEM131 TMEM135 TMEM147 TMEM14A TMEM165 TMEM176B TMEM222 TMEM223 TMEM230 TMEM40 TMEM50A TMEM59 TMEM74B TMEM80 TMEM94 TMEM97 TMLHE TMSB10 TMT1A TMX2 TNC TNFRSF12A TNFRSF14 TNFRSF1A TNFRSF1B TNFSF12 TNIP1 TNIP2 TNMD TNNI3 TNNI3K TNS2 TNXB TOM1L1 TOMM22 TOMM34 TOP2A TOP2B TOP3B TOPBP1 TOX TP53BP1 TP53I3 TP73 TPD52L2 TPGS2 TPI1 TPM1 TPP2 TPRKB TPST1 TPX2 TRA2A TRAF2 TRAIP TRAT1 TREM2 TREX2 TRIB2 TRIB3 TRIM21 TRIM27 TRIM28 TRIM3 TRIM31 TROAP TRPC4 TRPM1 TRRAP TSC22D2 TSC22D3 TSC22D4 TSKU TSLIG3A TSNAXIP1 TSPAN14 TSPAN3 TSPAN4 TSPAN6 TSPYL1 TSR1 TSR2 TTC22 TTPAL TTYH1 TUBA1A TUBB TUBGCP3 TUSC3 TUT1 TWF2 TWIST1 TXLNA TYMS TYROBP U2AF1 UAP1 UAP1L1 UBA2 UBA52 UBA6 UBA7 UBAC1 UBAP1 UBAP2 UBE2A UBE2D4 UBE2E1 UBE2G1 UBE2G2 UBE2I UBE2L3 UBE2V2 UBE2W UBE3A UBE4B UBFD1 UBIAD1 UBL4A UBL5 UBP1 UCHL5 UCK2 UCKL1 UFL1 UFM1 UGCG UGDH UNC119 UNC13A UNC93A UPF1 UPF3B UPP1 UQCR10 UQCRB UQCRC1 UQCRFS1 URM1 USF2 USP22 USP34 USP4 USP49 UTP18 UTP20 UTP3 UTP6 UXT VAPA VAV2 VBP1 VCL VCPIP1 VDAC1 VEZF1 VGLL4 VHL VNN1 VOPP1 VPS11 VPS35 VPS39 VPS4A VRK1 VRK2 VSNL1 VTN WASF2 WASHC4 WASL WBP4 WDHD1 WDR12 WDR3 WDR45B WDR47 WDR59 WDR6 WDR62 WDR70 WFDC1 WIPF2 WLS WNT4 WNT6 WRAP73 WSB2 WTAP WWC1 WWP2 WWTR1 XBP1 XDH XKR8 XPC XPO6 XPOT XRCC4 XRCC5 XRCC6 YAP1 YARS1 YBX3 YEATS2 YKT6 YLPM1 YME1L1 YTHDF2 YWHAE YWHAZ ZBP1 ZBTB16 ZBTB24 ZBTB3 ZBTB38 ZC3H11A ZC3H13 ZDHHC13 ZDHHC24 ZDHHC6 ZFHX3 ZFP36L1 ZFP36L2 ZFP69B ZFYVE26 ZKSCAN3 ZMAT5 ZMIZ2 ZMPSTE24 ZNF135 ZNF142 ZNF174 ZNF175 ZNF180 ZNF215 ZNF239 ZNF248 ZNF250 ZNF276 ZNF277 ZNF292 ZNF331 ZNF34 ZNF394 ZNF395 ZNF428 ZNF440 ZNF442 ZNF451 ZNF484 ZNF550 ZNF552 ZNF562 ZNF571 ZNF623 ZNF629 ZNF654 ZNF671 ZNF675 ZNF711 ZNF76 ZNF821 ZNF84 ZNF93 ZNHIT1 ZNHIT3 ZNHIT6 ZSCAN9 ZWILCH ZWINT ZXDC ZZZ3
